Paper: PMC11984735
Source: Rummagene, which extracts columns of genes from supplementary tables. Genes are given as human symbols even where the study used another organism, and not in the table's order.

Column: ppat.1012973.s018.pdf-1-Plasmids
Genes (6): C2, C3, C4A, C5, C6, C7
